Paper: PMC4990837 (part 2 of 3)
Source: Rummagene, which extracts columns of genes from supplementary tables. Genes are given as human symbols even where the study used another organism, and not in the table's order.

Column: 13040_2016_104_MOESM1_ESM.xlsx-Sheet1-NAME_Rq
Genes (370): CFL1, BTF3, HNRNPUL1, DHX15, GOT2, C9orf78, GRPEL1, PSMC4, RHOA, ENO1, CALR, RPS14, UBA1, CNOT12, XPO1, FH, PSMC5, PRMT5, HTT, CALU, DYNC1H1, RBM4, LRP1, CBX3, ACP1, SGTA, GANAB, PSME3, FDPS, PABPC4, HYOU1, PSMB1, MCM4, SRSF9, MATR3, HNRNPDL, SPAG17, HSPD1, HNRNPA3, SRP14, AKAP1, HSPA6, EEF2, TXNDC5, YWHAZ, RPL6, RPLP1, PLRG1, RPS11, NUCLEOLIN, VCP, RSL1D1, PRPF8, CANX, HMGB3, HUWE1, PHB1, PARP1, MYH9, HMGB1, RPS8, ANP32B, PSMA1, ECH1, BYSL, IRS4, APEX1, CD2BP2, INTS3, AHNAK, SQSTM1, CCT8, QKI, MSH6, TPR, KIF3B, DYNC1LI1, VIRMA, SRSF1, EEF1G, DDX55, RAB1A, RUVBL1, GPR50, PPA1, SND1, SF3A3, COX6B1, PSMD4, KPNB1, ETFA, DHX9, PRKCSH, GLO1, MSN, FOLR1, P4HB, GAPDH, AKAP8L, DST, UCHL1, ILF3, NSF, TTN, RPS5, PDHB, FLNB, C1QBP, GORASP2, RPS4X, EEF1D, PGK1, DENND4A, SSBP1, STIP1, PDIA4, PSMA6, RRM1, SNRPA1, MYL6, NOLC1, CDC37, KRT8, EEF1E1, LDHB, ACLY, WAPL, FGD6, NMT1, YBX1, ERP29, RPL11, ERP44, PDLIM4, CAND1, YWHAE, RPS16, GBF1, HNRNPH1, CSE1L, ACTN1, TNC, SPTBN5, RPL36, TSNAX, RPLP0, SNRNP200, PSMD7, SERPINH1, CCT3, PCBP1, HTATSF1, XRCC6, CCT4, PRPF6, CCT7, ZNF326, OBSCN, PPT1, EWSR1, ACAT1, VPS4B, PRKDC, TRMT1, HNRNPAB, HSP90B1, RPL22, RBMX, LRRC47, ALDOA, MEGF6, RPS13, RPL18, HNRNPK, CAD, GRSF1, ATIC, TUBB, UBE2N, GSTP1, ALDH18A1, SOD2, FAH, POLE3, RAD21, CLIC4, SUCLG1, HNRNPD, RPS3, EIF4G1, ANXA5, PSMA2, PSMD2, PARK7, ANP32A, PPP2R1A, ECHS1, ARID4A, RCN1, EEF1B2, OTUD5, IREB2, IGF2BP1, DDX5, ELAC2, PSMD13, HNRNPM, PSMC2, TFRC, PKM, CLTC, NPM1, SYNCRIP, SLC25A20, PCBP2, NAV2, ADSL, DDX1, GLS, EPRS1, GNS, PPM1G, XRCC5, CCT5, PSMA7, EIF4B, SUB1, MCM7, CNOT1, CPOX, MAPRE1, JPT1, TALDO1, PDIA6, RARS1, GTF2I, ABCA1, CAPZB, PSMD11, SFPQ, PHGDH, CPSF6, PSMA5, RPL3, DDX50, GCFC2, RPL19, TLL2, RPA2, CUTA, ATP5F1B, AARS1, KHSRP, HP1BP3, ERH, HADHA, TOMM70, PGD, LIG1, SERBP1, HEXB, RPS19, PSMB2, NME2, CLASP1, SENP2, SRSF6, CCT2, TSLIG3A, MTREX, KRT18, PSME2, RUVBL2, AHSA1, PES1, TUFM, TNPO1, CCAR2, RPS7, CEP170, VIM, P4HA2, DSP, CELSR2, GATD3, RPS2, PDIA3, NONO, PSAP, SNRPD2, ZYX, PDLIM1, DNAH11, NSD1, EXPH5, FUBP1, RAD50, PTBP1, HSP90AB1, UGGT1, TLN1, CAPZA1, DUT, NEDD8, RPL14, RPL4, SUPT6H, HSPA8, PRPF19, PRKAR2A, SF1, PRDX6, GOT1, F5, LDHA, RPS23, GART, RPL5, RPL13, RACK1, SHMT2, PSMC1, RPS12, LTA4H, RPL10, NPEPPS, ELAVL1, PFN1, USP5, ACTN4, PNN, ALDH3A2, WBP11, CCT6A, FTSJ3, MCM2, ANXA6, HSPA5, CHMP4B, CAP1, ACSL3, FLNA, RFFL, DDX51, GCN1, SUPT5H, GPI, PDXK, DDB1, TCOF1, PCDH17, TPM3, DMD, RPL24, HNRNPH3, ALYREF, ACAT2, BSCL2, ILF2, RPL12, FUS, GNE, PPIB, SRRM2, ACO2, CCAR1, RAB10, CTSD, RPL18A, CSTF2T

Column: 13040_2016_104_MOESM1_ESM.xlsx-Sheet1-ENSG_Rq
Genes (369): SFPQ, RAD21, CALR, EPRS1, RPL3, KIF3B, CNOT12, CCT5, SERBP1, AHSA1, RPL18A, PRDX6, ALDOA, KPNB1, PSMC1, SPTBN5, PDHB, PRMT5, EIF4G1, CLIC4, ECHS1, VCP, RPL24, SRSF9, EXPH5, PHGDH, CUTA, PPT1, ALDH18A1, GART, SSBP1, MCM4, SHMT2, NME1-NME2, RPS14, DYNC1LI1, EEF1B2, CNOT1, RPLP1, PPM1G, BYSL, COX6B1, ACAT2, RPS19, SRRM2, CALU, P4HB, CAP1, DDX5, MEGF6, STIP1, MTREX, PSMA6, RPS4X, PCDH17, RPL4, DDX1, RPL36, CCT8, NEDD8, GLS, RPS16, TRMT1, SUB1, CCAR1, PES1, DYNC1H1, RAD50, PSME2, LTA4H, SPAG17, HMGB3, RARS1, ANP32A, CPSF6, ANXA5, HNRNPDL, DNAH11, UBE2N, SND1, IGF2BP1, ALYREF, ACTN1, NSF, YBX1, PARP1, IREB2, GPI, MCM2, ILF2, FUBP1, SLC25A20, PFN1, RPL6, PSAP, HNRNPUL1, HNRNPD, PPP2R1A, CFL1, RPS3, ELAC2, DENND4A, HADHA, RAB10, PSMC4, ETFA, CCT2, CELSR2, TPM3, GBF1, PDLIM4, MSN, TOMM70, PCBP1, LDHA, ENO1, PSMA1, LDHB, GRSF1, APEX1, NOLC1, AKAP8L, ZYX, TALDO1, USP5, RBMX, TPR, PDIA6, SNRPA1, OTUD5, SUPT6H, RPA2, FOLR1, PNP, ACO2, CCT7, AHNAK, ALDH3A2, UBA1, GRPEL1, NMT1, FLNA, ATIC, CHMP4B, ACTN4, PNN, EWSR1, SQSTM1, F5, YWHAE, IRS4, HSPA8, PKM, PDIA3, HNRNPH3, PPIB, SRSF1, ANP32B, RPS12, RPS8, DSP, ACLY, ATP5F1B, MYH9, PPA1, GATD3, WAPL, DUT, NAV2, PRPF8, PHB1, RPS13, TSLIG3A, ACSL3, DDX50, HSP90B1, PGD, PLRG1, CPOX, TUFM, CAND1, CAPZB, HNRNPM, RCN1, BSCL2, NOP2, GANAB, GNS, SRSF6, KHSRP, CTSD, JPT1, HMGB1, ERH, GORASP2, KRT8, YWHAZ, SUPT5H, DDX55, PRKAR2A, MYL6, RPS23, PSMA2, RPS11, RSL1D1, GARS1, BTF3, CCT4, RBM4, HNRNPA3, GAPDH, PRPF6, SUCLG1, DDX51, SNRNP200, GNE, HSPA6, RHOA, EEF2, RPL12, RPS5, GOT1, HEXB, RAB1A, CEP170, PDIA4, DMD, PSMD4, FTSJ3, PTBP1, RPS7, FH, FUS, RPL14, TLN1, CSE1L, MCM7, RPL18, CCT6A, RPLP0, DHX15, PSMD13, HP1BP3, HTATSF1, CDC37, QKI, PSMC2, MAPRE1, PSMA5, PSMD11, RPL11, AKAP1, HUWE1, SF1, CANX, SGTA, HSPD1, ABCA1, CCAR2, XRCC5, RACK1, HNRNPH1, GPR50, SRP14, PRPF19, ERP44, PSME3, EEF1E1, HSP90AA1, HSP90AB1, DST, PSMD7, TSNAX, CCT3, DHX9, HSPA5, XRCC6, BLOC1S5, TTN, WBP11, UGGT1, CLTC, TNC, RPL10, PDLIM1, GCN1, ELAVL1, ACP1, RPL13, ILF3, C9orf78, NONO, EEF1D, SENP2, ARID4A, UCHL1, OBSCN, DDB1, RPL19, P4HA2, PSMA7, HNRNPK, RFFL, FAH, POLE3, QARS1, NPM1, FLNB, VPS4B, TLL2, EIF4B, LIG1, GCFC2, INTS3, ANXA6, ACAT1, SERPINH1, CSTF2T, SF3A3, GLO1, NPEPPS, MATR3, PARK7, FDPS, PABPC4, CBX3, KRT18, CD2BP2, LRP1, PRKCSH, PSMD2, PCBP2, FGD6, VIRMA, RPS2, PSMC5, CAD, HNRNPAB, TFRC, C1QBP, TCOF1, CAPZA1, PGK1, ZNF326, ERP29, LRRC47, HTT, RPL5, PSMB2, CLASP1, VIM, HYOU1, AARS1, SYNCRIP, GOT2, RPL22, PDXK, TNPO1, NSD1, XPO1, RRM1, PSMB1, SNRPD2, RUVBL1, GSTP1, ECH1, NUCLEOLIN, RUVBL2, MSH6

Column: 13040_2016_104_MOESM1_ESM.xlsx-Sheet1-GROUP_ENSG_ID
Genes (1939): GCN1, SFSWAP, CAMK2D, SLC22A10, CFAP99, RNF126, NAA50, NSD1, BOD1, GYG1, KHSRP, STMN1, STAU1, SEPTIN2, ATE1, APEH, CDK12, ARHGEF18, MSH2, DFFA, EIF4B, EEF1E1, DDB1, LTV1, LYAR, RANGAP1, DYNLT1, RTF2, DZIP3, PAK4, TIPRL, IPO7, GNL3L, SH3GLB2, NUCLEOLIN, AAMP, TUBG2, PPM1F, SPAG9, HNRNPAB, RNASE11, SSB, RNPEP, ECPAS, TPPP, RPS27A, GOLGA3, APMAP, COMMD6, GTF2F1, PIP4K2C, PIP4K2A, ZNF593, RRP1B, CIAO2B, ACIN1, YWHAE, RANGRF, BBS1, GLRX3, PDCD6IP, AIP, WRAP53, VTI1A, PGM3, SGTB, SRSF11, RELCH, INTS4, CDK2AP1, SH3BGRL, NUDT21, WTAP, MPI, TSN, TUBA1C, TYMS, EIF3E, NELL2, KNL1, DENND4A, BAX, NOC4L, ERH, IRF2BP2, TXLNA, UBR5, EIF3C, DRG1, ADI1, LAP3, RPS26, RCC1, RBM33, RBM15, POFUT1, RPA1, MBD3, DNAJA3, USP8, MINK1, DNAJA1, BZW2, ILF2, PGRMC2, ARID4A, ACTR2, ADAMTS3, SEC23IP, ABCF2, EIF5A, CAPZA1, ACTA1, MAGED2, PHGDH, PRDX3, PSMD2, TBL3, DDX60L, SERPINH1, SPTBN5, INTS3, CSK, EEA1, PSMF1, DDX55, PQBP1, KCTD12, GAPVD1, MDH1, ACO2, TRMT1, OGA, UBE2N, CLPP, ESS2, PSMD8, PGK1, TRIM25, NBDY, MDN1, RNF40, HAUS8, SCFD1, UBE2I, FMR1, METTL14, DIAPH1, GLUL, DDX18, SLC13A2, RPL36, GOLGB1, RCC2, NIFK, MSN, CAPN8, PCDH17, UBE2G2, OXNAD1, RPTOR, MAT2A, FMO1, BSG, ERCC3, KIF11, HSPA4L, SH3GLB1, NIPSNAP1, ZNF211, SEC16A, RDX, THOP1, ACP1, KRR1, ETF1, PRRC1, POLDIP3, ANP32E, AMOT, CWC22, COIL, PDLIM1, GID8, NOP58, KRT8, UBE2K, XPNPEP3, EDC4, RPL27, WBP11, DARS1, M6PR, SLIT2, COPS6, MAP2K1, ARHGDIA, CHMP4B, RPL7, SDHA, CCAR2, UNC45A, SON, PDXDC1, ULK3, AP2A1, PSMD9, RABL6, DNPH1, POLR2F, GOT2, CDC37, MED17, PRKCSH, TCERG1, RTRAF, OBSCN, HACL2, GNL2, ADAR, GDF9, RPAP3, GEMIN8, TRUB1, SETD7, EIF4G2, MSH6, SRP14, STAU2, DLAT, HARS2, HNRNPH1, VCL, EIF3I, RPS23, MACF1, APRT, COMMD2, UBA5, LSM4, DHX8, RO60, ACLY, NAXE, TPT1, SIRT1, NAP1L1, ETFA, PCBP2, ITGA6, BYSL, CCAR1, MLST8, EPS15, EIF2S2, SMC4, HADHA, SEPTIN9, MTPAP, MYH6, RPL32, ECI2, THOC3, ASPSCR1, ATOX1, CPSF6, CRYZ, MTREX, ESD, SPTAN1, ARHGEF2, RHOG, DDX41, PPCDC, ZNF280C, RARS2, ACO1, PPID, NFKBIE, CRKL, NIT1, PTMS, HBS1L, LDHB, PPP1CC, VIM, SNX5, TOMM34, ATG3, RCOR1, RPL11, PPIL1, CLUH, RPN1, NACA, LONP1, SHROOM2, PRDX4, PRIM2, GMFB, RPL12, CALM3, PPP2CA, MTAP, GTPBP1, C1orf94, NHERF1, SPAG5, HNRNPM, NLE1, PRPF4, LSM3, UBR7, EIF3L, PGM1, AKAP1, KPNB1, COPS8, CAPRIN1, SRSF2, RBM7, PARP11, SMC3, TUBB6, NMT1, KLC2, TFRC, SNRPE, PGLS, ADSS2, DOHH, GEMIN4, PPP2R5D, ZC3H7A, UBE4B, NOTCH3, PRPSAP1, HSP90AB1, KPNA6, PSMD12, SHPK, DDAH1, CELSR2, RPL37A, CCNA2, NTPCR, SRSF9, RPL4, TEX10, THOC2, POLR1C, DDX1, RPS9, NME1-NME2, AASDHPPT, GLMP, RPA2, SNX1, RIMOC1, EIF4EBP2, GDI2, TIPIN, DNAAF5, CUTA, HSD17B12, CCDC32, GOT1, FOXK1, TRMT6, ARHGEF10, SETD3, EPB41L3, EZR, HNRNPA2B1, ATP6V1E1, GORASP2, SEC31A, RAB1B, GNL3, EDAR, TP53, TNRC6C, METAP2, PCK2, NSDHL, PRPSAP2, FGB, RNASET2, CBR1, HYOU1, PLRG1, STRAP, SMC1A, LRRC47, SMC2, CISD2, MRPS16, ACOT2, GRB2, SCYL1, NAP1L4, RPN2, CALU, MT1F, MRTO4, ITGB6, PSMD11, TOMM70, CTSB, PARK7, ARHGAP1, AHSA1, ACTN1, PYGL, UBQLN2, FDPS, CKAP5, GCSH, ACADM, CPNE3, IST1, PLIN3, PPA1, HSD17B10, SHMT2, ARF1, PSMC6, DRG2, CTNNA1, MVK, IMPA1, RRM2, ATM, RPL28, VCP, ABCA1, PTGES3, TOM1, VPS41, XRCC5, DPH5, PDCD5, NELFA, ACTR3, RPL23, HACD3, MTHFD1, PDE12, ERLIN2, TIA1, SRSF3, STUB1, IRF2BPL, HNRNPF, MRPS25, BPNT1, ARCN1, PES1, FASTKD4, PSMD1, SCRN1, TMCO1, RBBP4, CCT6A, TPP2, MYBBP1A, TARDBP, FIP1L1, CTU1, ALDH7A1, DPH2, PPM1B, FKBP4, ZPR1, CMPK1, PFN1, NCAPG, PRDX6, SNRNP70, EEF1A2, TNPO1, DHX15, TBCD, PRDX1, ATP6V1G1, EPRS1, ZWINT, GBA1, RNF20, DNM2, MARS1, TBCB, NUP54, SRP54, NIT2, IGF2BP3, RPS3A, RRM1, UBE3A, UBA3, ILF3, ELOA, SRSF10, CTNND1, OTOA, NSFL1C, CACNA1I, CEP170B, BID, ALDH3A2, JPT2, RANBP2, FXR1, ANKAR, RPS20, MMP24OS, EML4, POLR2L, GABBR2, MTHFD1L, CANX, TRAP1, SH3PXD2A, PLCB4, CUL1, CTNNBL1, RAB21, XAB2, AURKA, COPG1, CDK5, XRCC6, PEF1, DCTN3, KIF3B, PGM2, MBIP, GALC, SH3BGR, POLR3A, ADARB1, PAFAH1B2, ERP29, ITIH6, AP3B1, COPS2, RAD21, CSTF2T, SARS1, PHAX, ALYREF, PSMD14, TRMT61A, ADD1, FOLR1, CSNK1D, CFAP20, PDIA4, UBL4A, TSFM, RPL31, IGF2BP1, HUWE1, PPP1R7, CWF19L1, TPM4, DNAJC17, UBAP2, RPL13, GPS2, CD93, BSCL2, PSPC1, CORO1B, NFATC2IP, BZW1, HMGB1, NPM1, PPT1, EIF4A3, STX12, LAMB1, PSMD13, DCAF7, PRPS1, EIF3H, UCHL1, GPS1, TLN1, RBBP7, PPIG, STRN, NRBP1, TMEM201, TSR1, COPRS, OSTF1, TMED10, AHNAK, GLUD1, COPB1, EEF2, MAP3K2, EIF1, DHX57, ARHGAP17, PAPSS2, HINT1, PUF60, FEN1, SERPINB6, RPS15, SOD1, SORCS2, SRI, CUL3, NOPCHAP1, PEDS1-UBE2V1, RPL7A, RFC2, CNOT9, MRE11, SRRM2, MAGED1, SHC1, RAB10, UCHL5, TTLL12, SAR1A, MNAT1, PSMC4, ATP5PD, SCP2, GINS3, CAPN1, CAPNS1, MCM7, RPS13, RPS3, CAND1, ERI1, SRSF7, LRIG1, PSMD6, CKS2, RAD50, PRMT3, ZC3H11A, PSAT1, HECTD1, GPR50, ERP44, CSNK2A2, SNRPA1, GRWD1, PSMA5, FHOD1, RPS15A, RPL8, ALDH9A1, JPT1, HPS6, NONO, CFL2, ENO1, UBA6, SEC23A, CFL1, ARPC3, POP1, SNRPD1, TFIP11, TCP1, APOLD1, IDI1, NUFIP2, TLL2, SMG1, METTL2B, HEXB, LARP4, TXNDC12, UBR4, CASP7, LIMD1, HSP90B1, ALDOA, P4HA2, PNPO, CALR, FUBP3, PRMT5, FUS, AP3S1, CRK, DST, MYO6, PAF1, BDH2, PCBP1, DNAJC7, RRS1, EXOSC1, QRFPR, SF3B1, RANBP3, ISYNA1, SYNE1, KHDRBS1, PFKM, PSMD7, PFDN2, TBC1D13, CYCS, DDX21, PRIM1, PSMD3, DCAF15, G3BP1, MAP2K4, GSK3A, TRMT2A, POLR3C, RFFL, CKB, TSEN54, CAP1, RBM12B, HSPBP1, THYN1, PGP, MGST3, SNRNP200, ACAA1, TELO2, EDC3, PPIH, EEF1B2, MRPS35, RBMX, EXOSC5, DAZAP1, LZTFL1, NRAP, IQGAP1, QDPR, PUM1, ACTR1A, RPS12, NUCB2, GEMIN2, PSME3, CBFB, ECH1, ALKBH3, EHD1, CNTN4, CERT1, HARS1, SDAD1, CHMP5, NCDN, BARD1, PSMB4, ILKAP, RPS14, NPEPPS, CMTR1, RPS16, AKAP8L, EIF3B, SKP1, SEC23B, XPOT, LAS1L, PATL1, RBM10, SHMT1, SNX4, RFC4, ITGB2, MIX23, GTF3C5, HSPH1, HIP1R, THUMPD1, ISLR2, PIN1, SCOC, CFHR5, TSR2, CCNB1, RPLP0, ACOT7, PRMT1, FAF2, HSPA5, FARSA, DUSP3, RPS5, TMOD3, SMAP1, UCHL3, COPA, HSPE1, TTN, BLOC1S3, DYNLL1, SBDS, DCTPP1, SUPT5H, PPP4R2, GSKIP, ADAM28, ZC3H14, PTPN11, ACADS, ECHS1, TUFM, THUMPD3, DARS2, FERMT2, ABHD14B, GNPDA2, IMPDH2, SNAPIN, XPNPEP1, CNDP2, PRPF6, DHX29, PLPBP, ANP32B, RPLP2, ACTN4, KIFBP, PDXK, LRRC59, GBE1, DDX19A, SMN2, EIF3K, CCT8, RPS11, FSCN1, MORF4L1, TSEN34, SDF4, UPF3B, AARS1, ZNF385D, SPTBN1, PPIL4, CCT3, AKR7A2, CNOT1, HMGCS1, TRMT112, NOP14, IPPK, RBM34, HSPA6, S100A13, CCT4, MYL12A, DDX46, LUC7L2, VAMP3, DCTN1, CSNK2A1, PEPD, RPL14, FTO, PRPF8, PAICS, GIGYF2, TMA16, NDRG3, PPP5C, FKBP1A, EIF2B2, MSI1, LRRFIP1, PPIF, PSMB1, NDEL1, ALDOC, USP39, CCT7, BOLA2, RBM39, NSF, H1-8, DPYSL2, YARS1, TCEA1, REXO4, NOP2, LTA4H, COTL1, TPR, TMEM109, CAPN2, RPL30, GTF2B, PFKP, MEA1, FAF1, GANAB, IPO4, OLA1, PBK, ENSA, S100A11, TSC2, AGPS, PEAR1, ERO1A, NELFCD, SCAMP3, IPO9, THOC1, ME2, EDRF1, AFG2B, DYNLRB1, GSTM3, POLR1G, SDF2L1, EIF5A2, KIF2A, CPSF7, GLRX, SH3GL1, GPI, RAB14, EEF1A1, EXOSC10, GTF3C1, RPS6KA3, ZCCHC8, DNAH11, SF3B4, RPS6, PNP, GRHPR, RNF114, RPL35A, NHLRC2, EIF5, AKR1A1, ANXA6, DDX23, RSL1D1, NUP205, STIL, RPRD1A, BAG2, F8, ARHGAP21, ARF4, TXN, ATP5F1B, LARS2, GLO1, ATP2A3, GLA, PLOD2, RACK1, RALB, SRSF5, SUPT6H, C17orf75, PPP4R1, CLNS1A, PABPC1, STIP1, MARCKSL1, ZC3H15, H2BC13, EXOSC4, WDR18, PEX5, SPR, KYAT3, PEX19, ZFR, BTN3A1, PPA2, PPP2R1B, NPLOC4, PPIB, MTA2, NCAPD2, RPS6KA1, VPS35, UPF1, LRPPRC, MTHFD2, PKN1, NOLC1, SNRPD3, FYTTD1, DNAJC8, UBE2D3, CLTC, PAPSS1, ESYT1, KRI1, HSPA12A, CYB5B, PRKAR2A, TUBB2B, SF3B3, GTPBP4, SYMPK, MAP1B, PIR, UGGT1, PTRHD1, SPC24, TCHP, TCOF1, DDX51, ABRACL, NCAPH, SNX3, PAFAH1B3, ACTB, POP7, IWS1, MAT2B, PSMA1, RRBP1, PSMB5, RNASEH2C, NUP50, ANKHD1, RPL22L1, PLS3, TIAL1, PSMA4, CTPS2, CACTIN, PSME2, HSPA8, GAR1, PLEC, GRSF1, UROD, PSAP, CYB5R3, RAB3GAP1, FLNB, PELP1, IGBP1, BRIX1, RAC2, PTPN23, AK6, PSMA3, ANXA11, CDK2, GEMIN5, WWC3, BROX, SGTA, PPP1R21, PRKCI, KPNA2, GDI1, YWHAG, FKBP3, MRPL17, NAV2, GAPDH, ALDH1B1, MDH2, THOC6, LLGL1, TSLIG3B, BCAS2, JMJD6, ABCE1, SRSF4, DENND6A, CXXC1, PSMA7, OSTC, MRPL11, NUDCD3, CSTF1, ADO, GINS4, P4HB, PKM, LARP4B, PRAMEF9, NOL9, MED10, HSPA1B, ECHDC1, HMGB2, HELLS, ADH5, CHCHD2, TTI1, ELOB, TIMELESS, CBS, AHCYL1, FBXO22, GPHN, PTGFRN, TK1, MTPN, POLR2C, NASP, BLOC1S5, NANS, RABGGTA, CDK6, CYP51A1, HMG20A, SMAD2, PGD, NT5DC1, PFDN6, MAPRE1, PRCC, UNC13B, LARP1, TARS2, DENND10, CCDC12, ELAVL1, RTN4, CDC73, COPE, TST, PITPNB, DDX50, WDR77, HMGB3, PCDHB15, REXO2, KIF3A, C1QBP, EIF2S3, SNRNP40, SLC3A2, RPA3, RPL27A, ELOF1, GSTZ1, RAB3GAP2, MS4A7, SLC1A5, GGPS1, DCUN1D5, NUTF2, RANBP9, VBP1, RAD54B, QRICH1, MMS19, RAB8A, PRPF40A, USP47, ARL6IP5, HNRNPC, NOC3L, SF3B5, NENF, DLD, METTL13, KIF5B, EMG1, IPO11, SCCPDH, EXOC7, NUDCD2, EFTUD2, HAT1, REPS1, SCAMP1, H1-4, SNX12, RBM4, OSGEP, DPP6, IDH3B, RPRD1B, ALDH1A2, GLRB, MRPL53, PCNA, DHX30, AAR2, ZNF622, PDCD4, NUDC, ATP6V1B2, ASNS, PSMC1, U2AF2, EGFLAM, CAPZB, HMOX2, CPM, PBDC1, CS, UGP2, IDE, KTI12, RSRC2, EPS15L1, AHCY, SEPHS1, GLOD4, DRAP1, HNRNPR, SELENOF, NIBAN2, HP1BP3, CTTN, ROCK1, CTSD, GNPNAT1, NIF3L1, NUP188, VPS26A, GSS, FUBP1, CHRNE, GIT1, SRRT, METAP1, NCBP1, STAT1, MAGOHB, MATR3, ACTR10, NHP2, SRM, COPB2, GNS, UBE2L3, PAMR1, HK2, GCLM, TIMCC, PSMA2, CFAP298, PEBP1, TKFC, CELF1, USP14, PSME1, HNRNPA3, GPATCH4, CKAP4, COPS5, CDC5L, GMPPA, PPAT, TBR1, HPRT1, IAH1, SF3B2, H2AC25, DUSP9, PDIA6, DNAH7, ZNF679, MYH14, PSMA6, SNRPN, BTF3L4, U2SURP, C11orf58, RNF10, CDK5RAP2, C1orf52, BCLAF1, ARMC1, DPY30, LRBA, MAP4, ENO3, ANKFY1, IARS1, PYGB, F5, RAB11B, USP7, MCM5, AKR1B1, HNRNPD, AIMP1, FAHD2B, SHE, RHOA, CSPP1, NUP214, ELAC2, AFTPH, TIGAR, APEX1, ADK, HNRNPU, SLC4A1AP, AK2, FH, HSPD1, SSBP1, TATDN1, SNAP29, SUB1, FANCI, SYNCRIP, CPOX, TUBA1B, MLF2, SRSF6, ZNF843, RAVER1, JAG1, TALDO1, C5orf22, SQSTM1, CARS1, PRPF19, SMARCA2, MRPL47, CTH, PHB1, SREK1, PSMC3, HSP90AA1, SENP2, IRS4, LARS1, WAPL, SRP68, RCN1, CDK11A, POLD1, ECI1, FBXL19, LRP12, PA2G4, NUBP2, CIAPIN1, KRT18, RPS27, FGD6, FXR2, USP15, MAPK1, QSER1, NSUN2, PLCG1, ATP5F1A, CYRIB, NVL, PSMD4, HDLBP, SLC15A3, PAK2, ELOC, TAF7L, PPM1A, UBFD1, CSE1L, CPSF2, PPP2R1A, AKAP12, TWF1, SART3, TBC1D4, GRPEL1, PPP1R12C, MAPRE2, DHX38, IPO5, RPSA, DIS3, BTF3, AKT1S1, C19orf25, TBCA, ZW10, LPCAT1, ABAT, MED19, RAPH1, DDX20, NAE1, NCKAP1, HEATR3, SHROOM4, TAGLN3, RPL24, DNM1L, TSNAX, EIF3J, MANF, HNRNPA1, USP10, PSMB2, NT5C, SEC61A1, CDK13, UBAP2L, SENP3, PIN4, ATP6V1H, CRLF3, ARFIP2, C9orf78, RPS2, YBX1, UBE2M, HNRNPK, COPZ1, OSBP, TPD52L2, CZIB, PMPCA, MRPS5, NMD3, API5, QKI, ARMC6, NUP93, TIMM8B, RPL3, CCDC148, ACOX2, BAG3, ZFP36L2, SRSF1, ATG7, GBF1, C11orf42, IGDCC3, LMAN1, PEA15, AP2B1, GARS1, PSMC5, ANXA5, HNRNPUL1, POLR2A, SLC7A1, KLC1, FASN, ABRAXAS2, SPAG17, DYNC1H1, PPP1R12A, UQCRH, COLGALT1, PGRMC1, QSOX1, CNBP, PPM1G, CHERP, COX5A, HCFC1, TRIM28, NEFM, GPKOW, HADH, PUS7, GFPT1, AFDN, MCM3, RCN2, MRI1, CLPX, UBE2S, DDX5, AKAP11, SERBP1, XPO5, EDF1, HTT, LRP1, PICALM, SLC27A3, TMOD2, RNH1, EIF2A, MRPL10, MROH8, LDHA, PAWR, GNE, H6PD, CUTC, NAT10, POLR2B, GMPS, UNG, TNC, PYM1, TERF2IP, IFNA8, ACAT1, WDR59, PASK, LUC7L, SRP19, RPS19, YBX3, ENAH, FAM50A, BABAM2, XPO1, PITRM1, FADD, COPS3, ETFB, SYAP1, PACSIN2, GTF2E2, LAMTOR1, PRDX2, PDIA3, RPS17, HLX, MYO5A, PCMT1, IRF2BP1, MORF4L2, ALKBH5, ATXN2L, UBE2O, IFIT5, DDX6, NARS1, TUBB4A, RFC3, PRKRA, RPL39, NOL8, RPL6, CUBN, MAP1S, SND1, SRPK1, PDCD11, CA2, RUVBL2, NRDC, USP9X, RPL35, NAMPT, FLNA, CCDC124, SNX6, ZNF280D, LLPH, RAN, MRPL4, DMD, UFD1, GET3, ANGPTL3, ZYX, GSTP1, CETN2, RBM42, HNRNPH2, CSTF2, PDS5A, PURA, OAT, GATD3, PARP1, ISOC2, HDGF, TXNRD1, C12orf57, RBM5, DNAJA2, POLE3, SNRPA, COX6B1, SEPTIN5, ALDH18A1, SFPQ, PTBP1, NUP85, LRRC40, NAA15, MAP7D1, DCTN2, UBQLN1, TAB1, CLIC4, YWHAZ, RPL18, PKN2, MED4, LIG1, SNRPC, EIF5B, UMPS, PDHB, EIF3D, CEP290, EIF3G, FARSB, IGF2R, EIF2B3, ICMT, VTA1, CLASP1, SAE1, PABPC4, MYG1, MCM4, SAC3D1, CBX3, TRMT5, NOP56, IMPDH1, RPUSD2, CARM1, ATP6V1A, TRMT61B, RPL13A, PSMG2, DCTN4, PDLIM4, SMARCAD1, CCDC6, GART, CD2BP2, SPEG, FAH, PDCD2L, GPD1L, EBNA1BP2, DHX16, EWSR1, CLINT1, G6PD, ANP32A, RNPS1, CNN3, CWC27, ATIC, SNRPB2, COL2A1, KDM3B, MCMBP, LSM5, RPL19, NXF1, ATOSA, NEMF, RANBP1, YRDC, CUL5, SKIC3, IDH1, SPRTN, DNMT1, DDT, PFDN5, OSGIN2, GTF2F2, RPL22, EXOSC7, RPL10A, DCTN5, GSTO1, EIF3F, CA8, STAT3, MYH9, FTSJ3, PLS1, SLC25A20, ALG10, SUGT1, EIF2S1, HDHD5, ANXA7, YWHAB, TMEM168, NUP210, RRP12, SHTN1, ISOC1, SARNP, GLRX5, SERF2, ADD3, FBXO7, SLC1A1, LUC7L3, EIF3A, PFDN4, TPI1, TRA2B, SH3BGRL3, SMG6, BCCIP, CCDC27, NEDD8, CTPS1, SRPRB, PFAS, GCFC2, ACSL3, C6, PNN, GMPPB, PGAM1, MYH10, WDR44, CHL1, P4HA1, AGL, PTPA, PYGM, RPS7, PAPOLA, IDH3A, DDX17, COPS4, IREB2, NELFB, BLMH, UBA2, MRPL15, SNRPF, PRDX5, USP13, RPL5, HNRNPH3, LYPLA1, RPS4X, GLS, SAMHD1, AP3D1, GALNT15, LBR, PWP1, EIF2B4, CAPG, FLII, RUVBL1, MCM2, H2AX, HTATSF1, TIMM13, OTUD5, SF1, ST13, G3BP2, RAP1GDS1, GLCCI1, SUCLG2, MCTS2, BCAT1, HSPA14, CAD, DNAJC2, CDK17, SSR3, HSPA4, UCK2, RPL9, SEPTIN7, UBQLN4, RPL38, VIRMA, CDKN2B, TSLIG3A, PRP4K, CDK1, CHORDC1, AIMP2, SCLY, TOP2B, CDV3, CDC123, FAU, H2AC7, SACM1L, DNAJB1, YWHAQ, BRAT1, DR1, CHLSN, TTLL5, RPS24, HDDC2, TBC1D23, WARS1, CCNI, AK1, PYCR3, MOCS3, RPL21, USP5, RTCA, XRN2, SRP72, LRWD1, H4C16, FIGNL1, ITPA, DDX42, TMPO, HNRNPDL, KARS1, AARS2, TKT, ACAT2, TUBB4B, NUDT5, GSTCD, ASAP1, EEF1D, SORD, SF3A1, UAP1, CDK4, RPL18A, PSMC2, ENY2, RFC1, UBXN1, LRRC9, NPM3, RARS1, TIMM44, RPS10, POGLUT3, EFL1, YWHAH, TNN, METTL1, USP19, PHC3, EIF4A1, ABCD3, EXPH5, IRGQ, BANF1, MAPK14, NUP153, CRTC1, DHX9, GINS2, EIF4G1, TMED4, RPS8, RPE, HSDL2, CSDE1, IGF2BP2, SNX2, PRPF3, CSTF3, MPST, SUCLG1, SELENOO, ZNRD2, CNOT12, VAT1, SF3A3, MEGF6, BLOC1S1, PPP1R8, HSPB1, ZNF326, WDR82, QARS1, BBS10, UFC1, FKBP5, SYCP2L, DUT, TPRKB, EIF4EBP1, CCT5, PLOD1, MOV10, SNW1, PPP1R10, HSPA9, YTHDC2, RAB1A, GYS1, SLC39A7, ZC3H4, UBA1, RAI14, DYNC1LI1, RTCB, ANXA2, CCT2, NOP9, HIBADH, HNRNPL, TOLLIP, GRIPAP1, CCS, ACVR2A, SF3B6, CLTA, UBXN7, FTL, OSBPL1A, RAC1, CHD4, NUMB, ATXN10, ILK, VARS1, DPYSL5, SNRPD2, RBM26, MCM6, CIP2A, NUP155, PPP1R14B, NCOR1, TARS1, MYL6, TRIP6, DSP
